Gene lists read by software from the paper's tables and supplementary files (Rummagene). Names were converted to human gene symbols, whatever the organism studied; row order is not kept.

Genes (7): ACAN GAPDH MMP13 MMP2 MMP3 TIMP1 TIMP3
Column: v1.xml-Table_1-Primers

Paper: PMC5444459
